Source: Rummagene, which extracts columns of genes from supplementary tables. Genes are given as human symbols even where the study used another organism, and not in the table's order.

Genes (20): CD4, UBE4A, LRP6, TXNIP, IL34, CCL5, RIN3, HSPA1A, RPS6KB2, NF1, DNAJB1, BAG2, HDAC9, NOS2, FGF1, VLDLR, LCK, HSF1, ANK2, APAF1
Column: biomolecules-12-00451.nxml--Gene
Caption: only host the major traffic of aforementioned interactions but also are KRs of PDN. **Table 2**  Key regulators and genes present with them in motifs at 6th level with topological properties from principal dementia networkANK2APAF1BAG2CCL5CD4CELF2CTNNA3DNAJB1EGFRFGF1FYNHDAC9HSF1HSP90AA1HSP90AB1HSPA1AIL34JUNLCKLRP6NF1NOS2RIN3RPS6KB2TXNIPUBE4AVLDLR

Paper: PMC8946103
